Paper: PMC5007100
Source: Rummagene, which extracts columns of genes from supplementary tables. Genes are given as human symbols even where the study used another organism, and not in the table's order.

Column: mv-v22-1062.nxml--Nearest_gene
Caption: Although SKAT did not identify any gene that reached genome-wide significance (p≤2.5 × 10−6; **Table 4**)  The 10 most strongly associated genes from SKAT gene-based tests, p values and number of SNVs included per genePRRC2CMETTL9ZCWPW1FAM131CTMPRSS3DNHD1MFSD9MYOM2CCDC27SLC12A1LOC402160HMGA2HMCESCRABP1SLIT3NOL4BSDC1SLC46A3SH3GL3ASRGL1ATP6V0E2SKIV2L*KPNB1NOTCH2ZNF460NMNAT3
Genes (17): OR51B2, RBBP8NL, COL23A1, CGAS, MYBBP1A, SIK3, CLASP2, MYH7B, C3orf18, EFCC1, ATP10D, LYZL1, CHST12, C7orf57, MYOM2, NEFH, SHCBP1L

Column: mv-v22-1062.nxml--Gene
Genes (24): DNHD1, SLC67A2, NMNAT3, SLC46A3, ATP6V0E2, SLC12A1, ZCWPW1, NOL4, NOTCH2, ZNF460, HMGA2, SH3GL3, MYOM2, PRRC2C, CCDC27, CRABP1, BSDC1, METTL9, FAM131C, SLIT3, KPNB1, ASRGL1, HMCES, TMPRSS3
